Source: Rummagene, which extracts columns of genes from supplementary tables. Genes are given as human symbols even where the study used another organism, and not in the table's order.

Genes (614): ZNF536, NOC2L, TMEM63C, MAFB, FSTL4, GATA4, RTN4RL1, PFN3, KCNA2, TRADD, NXPH4, C1QL4, LRRC43, HOXD3, COL2A1, DLL3, EBF3, NODAL, WNT9B, ALX1, EHBP1, CNPY1, PDE4C, CNGA3, SNAPC2, SCRT2, LRP1, SIX1, ACHE, DLX2, VAX2, OTX1, RET, KCTD8, RSPO3, GPR4, RPRM, SLITRK5, TBX3, WNT10A, S1PR5, POU3F2, KLRG2, SLC10A4, ANK1, GRK6, INPPL1, CABP1, GATA3, GABRA4, BMP1, ALOX12B, PROKR1, FOXL2NB, INS-IGF2, MAST1, HES3, SP8, TWIST1, CD8A, LHX8, FEZF2, MEIS3, ATF3, CDK5R2, PROX1, ALDH1A2, VENTX, BARHL2, CYS1, NEFH, LMX1B, COL23A1, FBXL8, KCNK10, PAX5, IVD, DUSP9, NRN1, VSX2, TACR1, ICAM4, CD70, GDPD5, CAMK2N2, SCN5A, GHSR, SLC30A3, WNT11, DOC2A, NOL3, HOXA3, SMUG1, HOXB3, NKX2-3, CALCA, ITPKA, ZIC1, CA4, PPP1R16A, BARX1, UNCX, SCAMP5, KCNH3, RPL22, GAD2, MCTP1, OTOP2, MECOM, NKX2-8, PTGDR, PPP1R1B, ALKAL2, PRDM16, ESAM, FOXL1, HOXB2, EGFLAM, KANK3, OLIG2, GDNF, APC2, HSF4, HOXA11, FGF11, CHRM4, HOXB13, DRD1, KCNK13, SHOX2, KIFC2, WIF1, KLHL35, GABBR2, ARHGEF1, BHLHE23, THPO, FOXC1, RHBDL3, CACNA1E, BAIAP3, MNX1, HAPLN2, GREM1, KDELR1, HES4, WNT2B, LINGO3, DKK2, DLX6, C14orf39, ESYT3, KCNN1, DMRT1, SFTPC, ATP1A3, TACSTD2, VAX1, COXFA4L2, GPR88, PCDH17, CDH23, HOXD8, LGI3, KCNJ12, EOMES, GBX2, CHRND, ELOVL2, CALCB, NPPC, BHLHE22, FLI1, WNK4, MEIS2, BAHD1, GLB1L3, HOXC12, PAQR9, SLC9A2, HSD17B12, UTS2R, FOXH1, FLT1, CBX2, INHBB, PLCB2, DLX5, PRMT8, EBF2, FAM162B, F12, DEGS2, MSX2, EBF1, PRPH, KCNK9, GPR153, TDRD10, SLC1A2, GJA3, CBLN1, VGF, HCN2, DRD4, C1QL1, KCNK12, KCNJ4, DNAJC22, INSRR, ZIC4, TSPAN8, HOXC11, FOXL2, GRM8, GRIN2C, EGR4, FOXB1, HOXB6, CLYBL, NR5A1, GBX1, RBP7, PCDH8, PAX9, EBF4, BCL11B, CELF4, AMZ1, PTHLH, GABRB1, FOXD2, IGSF9B, CITED1, STAC3, TMEM151A, GRID1, OSTM1, HOXA13, COX6B2, SLITRK3, DLX3, HMX2, WNT10B, TLX3, BTN1A1, KREMEN2, TCHH, ANAPC2, INSM1, NKX2-5, PITPNM3, TOX2, BARX2, KISS1R, GSC, GMDS, NTRK1, ISL2, MSC, MCOLN3, FLT4, NKD2, SNCB, TBX20, VAT1L, ALDH1A3, TLX2, RAB11FIP4, MMP25, PWWP3A, SHISA3, COL27A1, CALY, FNDC1, ZDHHC22, ERBB4, DLGAP3, KLHDC8A, OTP, TFAP2C, OVOL2, MEIS1, WNT7B, SOX9, COL25A1, LEF1, FOXF2, ELAVL3, HOXD13, CYP26A1, ABR, PALM3, TBX15, GATA2, NKX6-1, C19orf25, HOXA5, ULBP2, NTNG2, NRXN2, EMX1, ADCYAP1, FDXR, RGS20, MAP2K7, SLC4A10, NRARP, CFAP77, TCF21, PAH, CHMP6, BMP6, NKX2-1, FOXC2, B3GAT2, LINGO1, PDGFA, ZAR1, TROAP, EFNA4-EFNA3, DOC2B, GALR1, PCP4L1, CYP27B1, CACNG8, GPR12, TRIM72, FGF5, GARIN5B, KL, STK3, NMU, GFRA2, B3GNT4, TRIM31, TLX1, PDGFRA, LRFN5, TBX18, SLC9A3, EIF2B5, ZIC5, HS3ST1, CCNA1, GABRB2, HOXB9, DMRT3, HOXB5, LGR5, TBXT, WNT4, KCNK3, NR5A2, ADGRB1, GAS2L1, HOXB7, NPAS1, HLX, VSX1, ZNF511, EN1, OCA2, ZNF653, CYP26B1, COL15A1, ICAM1, ALOX15, FAM120B, DPYSL2, DDN, PRSS16, DCHS2, TMEM102, STMN2, SHMT2, TAL1, PLXNA4, GOSR2, ESRP1, KIRREL2, CRHR1, ZFP64, SFRP2, SIM2, CROCC, MATCAP1, CHRNB1, GALNT14, ONECUT3, HOXD10, BLK, TRIM36, ABCB5, NPR1, EXOC7, ZNF512B, MYO5B, EXD3, EN2, MLXIPL, LRRC7, RFX4, KCNH2, NR2E1, SOX18, EVX2, BDNF, PITX1, SCN4B, ECE2, PROK2, IL17REL, CHRD, EGR2, INSM2, DNAI3, TMEM151B, ARHGEF7, CYP26C1, KCNS3, ARID3C, GDF7, GRM4, CDH22, ANKRD34B, SPATC1, EVX1, PKMYT1, HRK, GMPPA, HES2, RTN4RL2, SALL1, YIF1A, HOXD1, BTNL9, SYT7, SLC4A11, DLL4, HBM, GRIK5, DLX1, SHISA2, HOXC8, SLC6A4, FGF9, IRX4, POU2F2, NR2F2, FEZF1, SATB2, PHOX2A, LBX2, FAM163A, FAM184B, CCK, ZACN, TBX4, DLL1, MYO3A, POU4F1, MYL3, TAC1, PAQR4, IDUA, CACNA1G, MCOLN2, RAMP2, IRF4, PRDM13, LRRC10B, GRIN1, PRR18, B4GALNT1, KCNA1, DLX4, DUSP4, HOXD11, EMILIN2, PCDH1, JPH4, SRRM3, FAM181B, NKX2-4, ELFN2, FOXQ1, RAX, CDKN2A, SLC26A4, PITX2, CACNB4, SHISA7, SP9, LHX6, PLPP2, DRC5, POU3F1, CASZ1, SLC8A2, FOXF1, CRYBA2, HOXB8, OSR1, STAC2, ARX, KCNK4, FGF17, TFAP2A, PRDM12, CRHR2, PNMA2, PTGER3, VGLL2, HOXA7, RASL10A, ADCY4, TUBB2B, SYPL2, MUC12, DPYSL5, BARHL1, FIGLA, GRIN2A, SOX21, ERG, CAV3, PTH1R, EPS8L1, LHX2, NPHS1, CNR1, NEUROG3, GJB2, RTBDN, SIM1, OVOL1, BUB3, HOXD12, TMEM132B, FOXB2, SCNN1G, LRAT, HES5, LVRN, PYDC1, GDF6, WNT6, CDC37, MSX1, RNF220, HPSE2, LORICRIN, PAQR5, PCGF1, HS3ST3B1, CCKBR, RBM20, RAPGEF4, WT1, ROBO3, WNT1, GATA5, PSMG4, ALK, NEUROD2, TTLL8, TP73, LHX9, CDCP1, LRRC26, PDE4A, FIBCD1, FOXG1, DNER, NEUROG2, ZIC2, EFHD1, NKX2-2, SFRP1, ONECUT1, OLIG3, MAPT, OXTR, RCN1, CPLX1, TNFRSF11A, DPYSL4, COMMD3, CBX8, GSX2, HOXA6, ASCL1, PPP2R2C, IGF2, GRIN2D, SOX6, RPRML, MMP9, DBX1, SP5, NR1H2, KLHL14, ONECUT2, UNC5A, NKX3-2, MEGF11, NGFR, EPHA6, PRKCG, CPNE5, NMNAT2, FOXD3, TMEM163
Column: srep37393-s5.xlsx-All-Unnamed_25
Caption: Supplementary Table 6

Genes (83): NGFR, NEURL1, NTN1, ESRP1, DLL1, CHRM1, FOXD1, GREM1, HOXB8, OVOL2, LBX1, ISLR2, MLNR, HOXA6, FLI1, SCN4B, CCK, NEUROD1, BEND4, TFAP2A, KCNC3, CBLN1, LHX4, KLHDC8A, KANK3, ALX4, HOXD1, CACNG4, DEGS2, WNT3A, ELMOD1, CPXM1, CNIH3, REEP1, FGF8, FOXD3, CACNA1E, HAPLN2, HTR1B, FGFR3, C11orf58, SLC1A2, KLRG2, SALL1, SHISA3, CYP7B1, PDE1C, VSTM2B, GATA6, GDF6, RIPK3, B3GNT4, POMC, MEIS1, FAM181B, PAX5, SFTPC, SLC26A5, OPA3, WNT6, MAFA, FOXF1, ARFGEF3, STK3, CNGA3, MAPT, HOXB9, FLT3, KCTD8, MCOLN3, SCAPER, DNER, C2CD4B, WNT7B, ESR1, GRIN2A, ADCY5, EGR4, CALCB, HS6ST3, HOOK2, NRARP, BAHD1
Column: srep37393-s5.xlsx-All-Unnamed_26
Caption: Supplementary Table 6

Genes (585): BARHL1, KCNN1, GRIK5, HPSE2, GDF7, MLXIPL, ZFHX4, EBF1, ARFGEF3, ISM2, DNAI3, DUSP9, CELF4, UNCX, NAE1, CNR1, CDX2, STAC3, FAM120B, KCNK12, UNC5A, CALCA, ZFP64, CAV3, FOXQ1, NKX3-2, CACNA1G, CACNA1E, TMEM102, MATCAP1, GJA3, NEFL, PCDH1, AATF, NDRG4, VENTX, HSF4, MMP9, KCTD8, GATA4, MYO5B, HOXA9, CLDN5, B4GALNT1, HBM, VPS25, POU2F2, PAPLN, NTRK1, TRIM36, WNK4, HS3ST1, PYDC1, TP73, CHRM1, GBX2, SV2B, HOOK2, RBM20, DNER, PFN3, RSPO3, SOX9, HOXC8, ARID3A, POU4F1, SIX6, NOTUM, VGLL2, INSRR, FLT3, PDGFRA, HOXD11, LRP1, CDH22, TBX3, FIBCD1, GFRA2, TRIM31, HAPLN2, FOXE1, MEIS3, HMX3, FAM162B, KLHDC8A, FAM181B, SLC17A7, CYP27B1, DLL1, NEUROD2, FLT4, WNT2B, LHX2, UFSP1, FGF17, SMUG1, RTBDN, FOXA1, CNIH3, GAD1, EGR2, SP9, TRIM72, C11orf58, ECE2, NMNAT2, FOXG1, LRAT, S1PR5, RNF220, FOXB2, CA4, TCEA2, NKX2-8, AMZ1, SNTG2, GATA3, CERKL, DOC2A, OTOP2, FAM184B, RASL10A, MSX2, SCRT1, PAQR9, LBX1, BTNL9, INA, ADCY5, TAL1, CYP26B1, REEP1, CYP24A1, POMC, EPHA6, DLGAP3, SSTR2, BUB3, ISL2, SHH, SIX3, ONECUT2, CALY, GRIN1, VGF, CCNO, WNT10B, HOXD3, ZACN, PITX2, NKX2-3, PITX1, GABRB1, LGI3, SLC4A11, EOMES, GPR4, DMRTA2, KCNK13, NRN1, EFHD1, COL25A1, RIPK3, RHBDL3, TBX2, KCNA1, FDXR, CNPY1, OLIG3, ATF3, WNT3A, CPXM1, ATP8A2, CACNB4, DEGS2, SFTPC, HOXA13, TMEM200C, MAST1, MMP25, OLIG1, LTBP4, RGMA, SPON1, SCRT2, CCK, PITPNM3, ATP1B2, ADGRB1, CYS1, TBX20, FOXD3, GRIN2A, WNT6, LHX9, B3GNT4, BDNF, KCNK9, NEUROG2, VWA5B2, KLHL14, NRARP, PRDM12, DLL3, CACNG4, COL23A1, NR2F1, OVOL1, GABRA4, HOXD8, PPP1R16A, CNNM1, CNGA3, NKX2-2, IGF2, ESAM, NODAL, NEURL1, ALOX12B, NPPC, EXD3, WNT10A, PAX5, FGF8, JPH4, ELOVL2, CYP26A1, GREM1, FLI1, CD70, FOXC2, NTF3, FOXL2NB, FOXD1, HS6ST3, KIRREL2, PLCB2, CYP7B1, ALX4, WNT9B, IDUA, PAX9, ISLR2, WNT1, EMX1, FOXF1, KLF14, SHMT2, DDN, ZIC2, KLRG2, ADRA2A, PROX1, B3GAT2, OTX1, OVOL2, KCNS3, COXFA4L2, HOXD9, SRP68, ZNF512B, SALL1, RCN1, ZIC1, GMPPA, FGFR3, EGFLAM, GATA2, MYL3, CPLX1, CHRNA3, PTGER3, SYT6, DOC2B, KDELR1, COX6B2, HNF1B, DLX5, MYH11, NKX6-1, WNT7B, LRRC10B, NXPH4, LEF1, NEFM, GARIN5B, LRFN5, NPHS1, PNMA2, DUSP4, USH1G, GRM8, PRDM16, PRDM13, FOXD2, RPP25, IVD, SELENOV, GDNF, FOXH1, TSPAN8, BMP6, ESRP1, PDE1C, KIF26A, TACR1, GAD2, LHX1, ANK1, WNT11, FSTL4, RELN, PCGF1, GALR2, LRRC7, SATB2, KCNJ12, LBX2, ICAM1, MEGF11, PRKCG, ALK, GNAS, HOXB9, FBXL8, HOXC11, ZIC5, CDH23, CBLN1, SYNGR3, PAQR4, SLC8A2, FOXF2, HRK, ARID3C, MCOLN3, CRYBA2, DDX31, LHX8, SLITRK5, GABBR2, AP1S1, HTR1B, MAPT, SHISA3, HOXD13, RAB11FIP4, NKX2-5, YIF1A, GALNT14, HOXA3, DLX1, DBX1, GRIN2C, KCNH2, SLC35D3, VAT1L, MYO3A, DMRT2, GPR153, EHBP1, NTNG2, RET, SRRM3, CDCP1, NEUROD1, SIM1, PAH, ELFN2, GPR12, GRIN2D, PAQR5, NR5A1, CALCB, RBP7, FGF5, TMEM151A, KIT, SLC6A20, EXOC7, BAHD1, RAX, BMP3, PKMYT1, TCHH, SLC26A4, CBX8, MECOM, CDKN2A, HOXB8, SYT7, SRCIN1, EFNA2, CDK5R2, NPBWR1, TBX15, NOC2L, GRID1, EBF4, MUC12, ASCL1, RAMP2, SCAPER, HOXD10, MEIS1, CDC37, COL27A1, ADCY4, ABCB5, ARX, SNCB, NKX2-4, GMDS, ESR1, SLC26A5, CPEB1, OPA3, RPRM, TRIM67, EN2, TMEM151B, TROAP, EPOP, SLC9A2, HS3ST3B1, NGFR, ZDHHC22, HOXB6, SLITRK3, TCF21, MAFA, HOXD1, ITPKA, IRX5, ADRB1, SCAMP5, CHRNB1, TLX3, SLC6A4, C2CD4B, SHOX2, PPP1R14C, ERBB4, DLX4, EGR4, KIFC2, SIM2, PCDH17, ALX1, DLX3, DPYSL4, SLC1A2, ACHE, HOXB13, KCNJ4, PDGFA, CCKBR, PRMT8, KLHL35, MEIS2, GOSR2, HES4, HOXA10, STK3, EN1, TRADD, DHH, CLIC6, MTA3, TBX4, SLC9A3, FGF9, CHMP6, COMMD3, PAK6, LHX6, OXTR, MSC, FOXL2, PTHLH, DLX6, DLL4, LHX5, TMEM163, NOL3, DRD1, ATP1A3, APC2, CNTFR, HOXA6, OSR1, TLX1, PLPP2, ELMOD1, BEND4, SFRP1, CD8A, C1QL4, ERG, PPP2R2C, AVPR1A, LMO1, DRD4, NMU, SHE, LHX4, GATA5, GRM4, FLT1, SOX7, DMRT3, BARX1, ABR, GRK6, ARHGEF1, DLX2, SCN5A, TFAP2A, KREMEN2, ZIC4, TLX2, PLXNA4, KCNK4, SYT15, LINGO1, PTH1R, PDE4C, KCNK10, SNAPC2, KL, STMN2, PAX7, ATP6V1C2, DPYSL5, RAPGEF4, PALM3, HMX2, CASZ1, LINGO3, ESPN, F12, KCNC3, EFNA3, KANK3, EIF2B5, GATA6, EMILIN2, SP6, SCN4B, SOX17, LEMD1, NR1H2, NTN1, DNAJC22, PSMG4, DMRT1, KISS1R, UCP1, RORB, NPM3, NR5A2, MNX1, VSTM2B, MLNR, INHBB, SOX18, NHLH2, SIX1, VSX1, GABRB2, CFAP65, NRXN2, BMP1, CAMK2N2, GRIN3B, CFAP77, GDF6, SYT2, WT1, SCNN1G, SLC10A4, ULBP2, SLC4A10, LMX1B, RGS20
Column: srep37393-s5.xlsx-All-Unnamed_27
Caption: Supplementary Table 6

Genes (491): DRD4, RBP7, AVPR1A, CNNM1, PCDH1, OLIG1, USH1G, SRP68, ALOX12B, HS3ST1, TRIM72, AMZ1, SNAPC2, CPLX1, MSX2, TCF21, CAMK2N2, KCNH2, PITPNM3, STMN2, CERKL, COL25A1, CAV3, LRP1, SLC26A4, TBX4, CNPY1, IGF2, OTOP2, ISL2, RTBDN, SYT15, KL, GRIN1, RORB, CDH23, RBM20, IDUA, RAPGEF4, NPPC, GATA4, HOXD9, SMUG1, SSTR2, TCHH, TBX3, NKX3-2, EHBP1, NOC2L, RHBDL3, ARID3C, GFRA2, SLC10A4, OLIG3, LTBP4, SLC4A11, GMPPA, GABRA4, RAX, HOXD13, GDNF, ATF3, FAM184B, DLX6, RSPO3, ATP8A2, NPHS1, TMEM151B, CD70, ADRB1, EMILIN2, CYP27B1, KCNS3, MEIS2, SV2B, PDE4C, OTX1, ATP6V1C2, COX6B2, NRN1, MAST1, ZACN, CELF4, GAD1, GRK6, TRIM31, CCNO, HES4, DOC2B, MMP25, TACR1, FOXL2, NTF3, MSC, SIM2, CDCP1, HOXD10, BMP3, ABCB5, DPYSL5, ATP1B2, AP1S1, GARIN5B, ERG, UFSP1, PLCB2, BARHL1, ELFN2, PRDM13, RAMP2, CDKN2A, GATA5, IVD, EXOC7, RET, FOXL2NB, FOXG1, MYH11, FSTL4, CYP26B1, RGS20, PLPP2, LHX9, KCNK10, PSMG4, EFHD1, DLX5, MYO3A, TMEM163, DLX1, ZIC5, NXPH4, CACNB4, MEGF11, GMDS, LEF1, ASCL1, BDNF, GRM4, DLL3, GABRB1, KIF26A, KIFC2, CLDN5, SLC9A2, CDC37, GPR12, PITX1, SIM1, SLC4A10, BMP6, CBX8, SOX17, PPP1R16A, FGF17, SP6, HSF4, NEFM, CYP26A1, SHE, SOX9, FOXB2, HOXC8, EGFLAM, ITPKA, BUB3, LHX2, EN1, NKX2-5, CPEB1, NTNG2, GABBR2, LINGO1, NKX2-8, HPSE2, VAT1L, HOXD3, KCNK9, TBX15, WNT10A, SNCB, SIX3, MUC12, TP73, YIF1A, ZDHHC22, DPYSL4, GDF7, KCNJ12, TSPAN8, CNTFR, KISS1R, MYO5B, PTHLH, INHBB, HS3ST3B1, RAB11FIP4, SLC9A3, GALR2, SLITRK3, RNF220, LEMD1, GBX2, HOXA13, OVOL1, LGI3, C1QL4, SIX6, STAC3, SIX1, SLC35D3, CA4, ESPN, DNAJC22, ABR, GJA3, ICAM1, GRIN2C, KCNK13, GRID1, SHMT2, FOXA1, SFRP1, CLIC6, NPM3, DLX4, SATB2, DUSP9, CHRNA3, SYT6, CACNA1G, TLX3, CDX2, SLITRK5, DMRT2, RELN, TLX2, PTH1R, VGLL2, TRIM36, SYT2, FOXD2, MEIS3, COL23A1, EMX1, ESAM, ACHE, SCN5A, BTNL9, GRIN2D, PCDH17, ALX1, DMRT1, KLHL35, POU2F2, TBX20, DLX3, NAE1, MECOM, LRAT, EN2, GRIN3B, NR5A2, NRXN2, PDGFA, SCAMP5, CALY, SOX18, OXTR, PLXNA4, SCNN1G, NEUROD2, ISM2, KIT, ARX, NR1H2, DBX1, PDGFRA, TMEM102, FLT1, TBX2, SYNGR3, IRX5, ADCY4, ARID3A, HOXA3, UNC5A, F12, MYL3, VENTX, KLHL14, PROX1, VSX1, HMX3, ZFHX4, ADGRB1, DMRTA2, DNAI3, PKMYT1, FDXR, OSR1, GPR4, LINGO3, NTRK1, CDK5R2, VGF, RASL10A, CNR1, GATA3, GABRB2, SHH, HOXD11, INSRR, SLC6A20, SLC17A7, ANK1, TMEM151A, ULBP2, GATA2, PTGER3, GNAS, LHX6, PRKCG, FOXH1, PPP1R14C, SLC6A4, PITX2, NOL3, APC2, ALK, PFN3, DRD1, LRFN5, GAD2, CFAP77, NR5A1, PAX7, LHX5, WNT9B, RCN1, DMRT3, LHX8, S1PR5, ELOVL2, MLXIPL, FAM162B, ADRA2A, NEUROG2, TMEM200C, MATCAP1, PNMA2, KCNA1, ZFP64, EIF2B5, ARHGEF1, TLX1, HOXA9, DOC2A, DDX31, VWA5B2, CD8A, DDN, HOXB6, PALM3, ECE2, EFNA2, VPS25, DHH, ATP1A3, KCNK12, PYDC1, TAL1, HOXD8, B3GAT2, EPHA6, NOTUM, WNK4, KCNK4, KDELR1, FOXC2, NHLH2, BMP1, EFNA4-EFNA3, CHRNB1, WNT10B, CFAP65, TRIM67, FOXE1, GRIK5, NKX6-1, NODAL, NKX2-4, PRDM16, GRM8, FOXQ1, COL27A1, NMNAT2, KCNN1, CDH22, DLX2, NR2F1, PRMT8, DUSP4, PAQR5, KIRREL2, BARX1, HOXA10, RPRM, GALNT14, CASZ1, FBXL8, ONECUT2, INA, FLT4, PCGF1, KCNJ4, MMP9, LMX1B, LBX2, ZNF512B, DLGAP3, MTA3, CALCA, POU4F1, EBF1, SHOX2, LRRC10B, WNT11, SNTG2, EGR2, RGMA, SELENOV, CRYBA2, PAQR9, LORICRIN, DLL4, SLC8A2, HBM, EBF4, UNCX, EXD3, HOXB13, ZIC2, ZIC4, HOXC11, FOXF2, COXFA4L2, CHMP6, COMMD3, SRRM3, UCP1, CCKBR, WNT1, ERBB4, HRK, GOSR2, FAM120B, B4GALNT1, NKX2-2, LMO1, NDRG4, NKX2-3, CYP24A1, EOMES, ZIC1, SP9, PAX9, PAQR4, JPH4, CYS1, PRDM12, GPR153, LRRC7, SCRT2, MNX1, FGF5, FIBCD1, KREMEN2, TCEA2, HMX2, PAPLN, WT1, RPP25, SYT7, FGF9, PAH, PPP2R2C, TRADD, WNT2B, TROAP, NMU
Column: srep37393-s5.xlsx-All-Unnamed_28
Caption: Supplementary Table 6

Genes (261): FOXC2, HS3ST3B1, CACNG4, KCNH2, PROKR1, CDX2, ALX3, SHOX2, MECOM, WNT7B, BMP4, LINGO1, HOXD10, CAMK2N2, ATP8A2, RGMA, DUSP9, LHX2, COCH, INSRR, SOX21, HOXC5, HOXB8, GRK6, OSR2, GAD1, SOX2, PDGFA, FIBCD1, SLC4A11, FOXF1, MUC12, MSX1, DLL4, CITED1, EN2, PITPNM3, CYP24A1, DUSP4, HOXA6, WNT1, POLA1, GATA6, GPR158, PAQR4, ELFN2, FSTL4, FOXL1, CHRND, IDUA, SP5, GALNT14, SP8, MTA3, CDKN2A, TBX18, COMP, GABBR2, PAQR5, LRP1, TROAP, SALL1, PTHLH, PITX2, GOSR2, EBF2, LRRC26, ALX1, GRIN3B, MAPT, TSPAN8, RBP7, KCNK9, GALR2, ATF3, PLPP2, EBF1, IVD, TMEM151A, PPP1R16A, DUOXA2, LTK, DLX4, PRR18, NKX1-2, GDF6, HOXD9, CYP27B1, KLF14, MT1M, CCNO, MCOLN3, SP6, AATF, CBX2, FOXD2, HOXD8, GABRB2, HOXC8, NTF3, OXTR, BEND4, PPP1R14C, SRRM3, CPLX1, CYP26A1, SIX2, TBX4, GJB2, CRHR1, AP1S1, PTH1R, CA4, EXOC7, LRFN2, EMX1, RTBDN, C2CD4B, PAX2, SYT2, ARID3C, TAC1, KISS1R, ALKAL1, GRM8, HCN2, PKMYT1, EPHA6, DLX5, HOXD3, FOXH1, NGFR, MNX1, ADRA1D, GRM4, HES4, CLYBL, RHBDL3, ESYT3, TBX20, DPYSL4, RET, CPXM1, NRARP, WNT3A, HOXA13, ITPKA, ARFGEF3, TCF21, COL15A1, GBX2, MAFA, CABP1, ATP1A3, SYNGR3, GRIN2A, SYT10, RSPO3, NXPH4, CNR1, UNC5A, ARID3A, AVPR1A, KCNK4, OSR1, TMEM132E, ZIC4, RPRML, SCAMP5, OTX1, SFRP1, HOXD13, TMEM132B, CCK, DLX6, COXFA4L2, GSC, MSC, PRDM16, HOXC6, CBX8, RAB11FIP4, RASL10A, VWA5B2, RIPK4, NPTX1, B4GALNT1, CNNM1, BLK, TMEM163, OCA2, ANKRD34B, SIX1, TP73, TAL1, LRAT, FOXC1, GATA4, NTNG2, DUOX2, C19orf25, LHX4, CHRNA3, GRIN2D, ESR1, EGR2, KLHL14, PRDM12, APC2, RGS20, HOXB13, PROK2, SPATC1, DNER, PVALB, TLX3, ERG, HOXA3, CRLF1, ZNF512B, LVRN, ZIC5, KCTD8, NOL3, PCDH17, EN1, HOXB9, PDE1C, HOXA11, GAS2L1, HAND2, C1QL4, LGI3, SLC30A3, WNK4, C1QL1, HOXD1, CALCA, LRRC10B, CALY, KCNN1, MT1A, LEF1, PPP2R2C, COL2A1, PITX1, CBX4, VGF, WNT4, FOXF2, KREMEN2, VAX2, COL25A1, CDH22, FLT3, ACHE, SLITRK3, SIM1, KIFC2, EFNA3, ZIC2
Column: srep37393-s5.xlsx-All-Unnamed_30
Caption: Supplementary Table 6

Genes (259): APC2, FOXC1, HOXC6, LGI3, OXTR, ALKAL1, COL15A1, HCN2, OSR2, HOXA13, CDX2, C19orf25, VAX2, ITPKA, TROAP, TSPAN8, GRM8, PAX2, LVRN, NKX1-2, ZIC4, PDE1C, WNT4, ATF3, FOXF1, TBX18, DUSP9, CDH22, CAMK2N2, TCF21, LRAT, IVD, LHX2, MTA3, GRIN3B, VWA5B2, ARFGEF3, PROKR1, PRR18, HOXA6, TMEM132B, EMX1, FLT3, KIFC2, ANKRD34B, KCNH2, MT1M, SOX2, GALNT14, SHOX2, TAC1, TP73, HOXD13, SOX21, GABRB2, PTHLH, TMEM132E, WNT3A, WNT7B, TMEM163, EXOC7, HES4, PAQR4, NTF3, DPYSL4, EPHA6, TLX3, HOXD10, ZIC2, SP5, RAB11FIP4, OCA2, RHBDL3, ATP8A2, DLX5, CRHR1, PRDM16, IDUA, GATA4, ZIC5, WNT1, BMP4, WNK4, GABBR2, RASL10A, PPP2R2C, LRFN2, PPP1R14C, KISS1R, GRIN2A, CPXM1, CBX2, HOXD9, GRIN2D, KCTD8, FOXD2, DUOX2, OSR1, SPATC1, SRRM3, KCNK9, MNX1, CYP24A1, CBX8, HOXC8, SLC4A11, B4GALNT1, ELFN2, HOXD3, DUOXA2, GDF6, PITPNM3, LTK, EBF1, GRK6, COL25A1, C1QL1, PCDH17, CDKN2A, C2CD4B, COCH, GJB2, CALCA, LHX4, GSC, SALL1, TMEM151A, FOXF2, ATP1A3, AP1S1, NGFR, CCK, BLK, HOXD8, VGF, PITX1, NXPH4, DLX4, NOL3, KCNK4, TAL1, GRM4, COXFA4L2, LINGO1, SCAMP5, POLA1, SIM1, ALX1, MECOM, SLITRK3, RGMA, EFNA4-EFNA3, GPR158, LRP1, ADRA1D, SP8, C1QL4, BEND4, GALR2, NTNG2, ACHE, SIX2, RPRML, FSTL4, CHRND, MAPT, CA4, PLPP2, MAFA, DUSP4, EBF2, SYT2, RET, HOXD1, DNER, CALY, CRLF1, HS3ST3B1, MT1A, NRARP, CCNO, PDGFA, LEF1, COMP, FIBCD1, CITED1, MCOLN3, CNR1, EN1, PKMYT1, ARID3A, FOXL1, CYP26A1, SYT10, RGS20, CBX4, HOXC5, LRRC26, LRRC10B, CLYBL, CYP27B1, GAS2L1, ESYT3, PROK2, GAD1, ALX3, PVALB, ERG, FOXH1, SLC30A3, HOXB13, HOXA11, TBX4, PPP1R16A, RTBDN, SIX1, UNC5A, CHRNA3, ARID3C, CACNG4, KCNN1, PRDM12, RSPO3, MSC, HAND2, FOXC2, RIPK4, RBP7, SYNGR3, HOXA3, EN2, TBX20, ESR1, CPLX1, PITX2, CNNM1, PTH1R, ZNF512B, KLHL14, MSX1, GOSR2, GATA6, OTX1, CABP1, COL2A1, DLL4, SP6, KREMEN2, HOXB9, HOXB8, GBX2, PAQR5, NPTX1, DLX6, AVPR1A, INSRR, SFRP1, MUC12, EGR2
Column: srep37393-s5.xlsx-All-Unnamed_31
Caption: Supplementary Table 6

Genes (32): IVD, KLHL14, NEUROD2, NODAL, ATP8A2, DLL1, VENTX, PDE4A, MCTP1, CHRM4, RELN, CPEB1, OPA3, ARFGEF3, B3GAT2, MSX1, SPON1, SLC6A20, EBF2, WNT9B, NTRK1, IHH, TDRD10, MYO5B, GATA3, RFX4, PALM3, MAP2K7, ABR, OXTR, FGF17, PRPH
Column: srep37393-s5.xlsx-All-Unnamed_32
Caption: Supplementary Table 6

Genes (669): SFRP5, HRH3, DDX31, LEF1, LGI3, GRIN2C, CRYBA2, TNFRSF11A, RBP7, DLL3, EMILIN2, INHBB, BHLHE22, DPYSL5, PRPH, PDE1C, GALNT14, IVD, SLC6A4, COCH, BUB3, NDRG4, PCDH8, FNDC1, ASCL1, HES3, PTHLH, KL, CCNO, CBX4, HOXC8, FEZF1, HOXB7, POU3F3, PPP2R2C, CPLX1, PSMG4, GREM1, RASGRF1, LHX2, EXOC7, HOXC11, B3GNT4, LRAT, EBF3, SCNN1G, KCNH3, FGF8, SYT7, EPOP, KCNH2, F12, ALOX15, OSR2, KLHL35, NR2F2, SLC1A2, SRCIN1, RNF220, TMEM63C, ERG, GDNF, EMX1, HPSE2, GRIN2A, ESR1, GSC, TMEM151B, NKX1-2, KCNK10, ESYT3, TWIST1, IGSF9B, HOXD13, JPH4, ZFP64, PDX1, POU3F2, CELF4, CYP27B1, WNT3, HOXC10, BDNF, CDH23, SNTG2, HOXA5, SYPL2, ULBP2, CLIC6, HES4, TBX4, NPAS3, ZACN, SCN5A, MLXIPL, DPYSL4, CNR1, GRM4, NOC2L, NXPH4, POU4F1, SCAMP5, GBX1, PFN3, FGF11, LRFN2, MT1M, KCNK13, SOX2, FAM120B, EIF4E1B, AP1S1, LHX5, FDXR, FOXL1, HOXB9, DNER, DMRT1, S1PR5, FOXA1, NPPC, ICAM4, WNT6, RELN, ZFHX4, RHBDL3, NKX2-2, COMMD3, SSTR2, GRIN1, RFX4, NKX2-4, POM121L2, ATOH1, SFRP2, UTS2R, FGF5, FIBCD1, NRN1, CACNA1E, CHMP6, IL17REL, ARID3C, B4GALNT1, OTX1, ZIC4, PAQR5, ARID3A, PPP1R1B, NEFM, MLNR, CDH22, MYO3A, ALDH1A2, SALL1, NOL3, INSM1, ELMOD1, CPXM1, COMP, HLX, NR5A1, KCNK9, HOXB8, TMEM200C, C2CD4B, DUSP4, ALKAL1, ADCYAP1, NEURL1, ANK1, ESPN, CALCA, CA7, TSPAN8, WNT9B, OTP, DRD4, HOXB13, RPL22, ICAM5, AATF, PAPLN, FOXC2, ERBB4, MUC12, ERICH1, GATA6, FOXI3, STK3, VGLL2, TFAP2A, TRHDE, PRMT8, KCNA2, RTN4RL1, CNIH3, CDK5R2, PRDM13, PDE4C, TBX3, EBF1, ONECUT1, SHISA3, KCNK3, KCNK12, HOXC9, CDX2, STMN2, CD70, SLC9A2, OSTM1, EPHA6, NTRK1, EFNA3, CHRD, ADRA2A, CALCB, SHE, FGF17, VPS25, HOXA11, ESAM, PSD, KLHDC8A, HOXD12, NR2E1, CFAP77, GAS2L1, OLIG3, KDELR1, STAC3, MYO5B, CYP7B1, FOXH1, TLX2, RAPGEF4, IRX4, RGMA, TUBB2B, SRP68, ZIC5, SOX9, GABRA4, SIX1, DLX4, TRADD, UCP1, WNT11, ZAR1, SOX17, SP5, DPYSL2, PRDM6, PTGDR, HNF4G, NMU, ATP1A3, MSX1, SYT6, SAMD11, FOXQ1, MYH11, GJA3, WNT10B, POU3F1, ADCY4, PAX5, KIRREL2, NKX6-1, ECE2, WNT7B, DHH, LEMD1, MCTP1, DLL1, HOXA9, CRHR1, VGF, EFHD1, EFNA2, TMEM59L, HOXB6, FLT4, EGR2, MMP25, DUOXA1, PAQR4, C1QL1, GPR4, DRC5, FGF19, GABBR2, FOXF1, NR2F1, ISL2, LMO1, USH1G, SP9, CPNE5, HOXB3, LTBP4, GABRA6, DLX5, TAL1, BARHL2, ATP8A2, GMPPA, SYT2, NKAIN4, CNNM1, NEFL, POU2F2, CPLX4, NPTX1, TAFA2, HS3ST1, ALDH1A3, SLITRK5, KREMEN2, EN1, SOX18, EPS8L1, GLB1L3, ISM2, CHRM1, PHOX2A, SOX14, NGEF, PAK6, FLI1, DRGX, CAMK2N2, PPP1R16A, CACNB4, TLX3, LBX2, ALX4, ALKAL2, EN2, DLX2, GNAS, NPBWR1, NAE1, TMEM132E, MINAR1, PCDH17, CNPY1, TBX2, LINGO1, KCTD8, DOC2A, RNF39, NMNAT2, IGF2, PITX1, GAD1, KLHL14, EBF2, PAH, TBX20, UNC5A, GMDS, FOXD3, GBX2, GFRA2, WNT16, IRF4, LHX6, CDCP1, ADRA1D, SMUG1, KLF14, INS-IGF2, CROCC, PTH2, KCNG1, SLC30A3, NOTO, TRIM67, WNT3A, KANK3, TDRD10, HOXD3, VSX1, INPPL1, CYS1, PRSS16, FOXD1, ROR2, ZDHHC22, MYL3, SNCB, EVX1, SIX3, DUOX2, MTA3, GJB2, TCHH, TACR1, SIM1, DCHS2, PROK2, MEIS1, HSF4, ARHGEF1, LRP2, BARX2, PDGFA, CNTFR, CAV3, PTGER3, LHX1, NKX2-3, PCGF1, PPP1R11, ACHE, FOXD2, GRID1, SCN4B, NEUROD2, ARFGEF3, GOSR2, GATA3, TACSTD2, MSC, GRIN2D, DMRTA2, FOXF2, LRRC26, DBX1, HCN2, RCN1, NODAL, ODAD3, MEIS2, SLC9A3, MAP2K7, TFAP2C, GATA4, CRLF1, ZIC2, CBLN1, ICAM1, NKX3-2, ESRP1, CLDN5, ZIC1, PAX9, CFAP61, SLC6A20, SP8, OTX2, MSX2, NKD2, PRDM12, B3GAT2, LRRC10B, PAX7, HOXC5, CACNG8, DLL4, TBX18, CCKBR, DLX3, VAT1L, OPLAH, OPA3, PITPNM3, VAX2, ADGRD2, VAX1, CHRNB1, ONECUT2, CNGA3, BTN1A1, RPP25, KISS1R, HOXC12, FLT1, CBX8, PITX2, CYP26B1, RAMP2, INSRR, PLPP2, ADGRB1, CASZ1, DLX1, PRDM16, CALY, PAX3, TLX1, MMP9, ISM1, SIX6, MEIS3, KCNN1, YIF1A, RET, PLCB2, TRIM31, COL25A1, LRP1, SIM2, FIGLA, ITPKA, SYNGR3, GALR2, NEUROD1, SCAPER, SIX2, MAST1, ABR, BARX1, FIP1L1, ALOX12B, HOXA3, MECOM, HOXA10, LRRC43, HOXD11, SCRT1, SHOX2, KIF26A, UFSP1, CYP26C1, EGFLAM, BMI1, AMN, NPM3, INA, SELENOV, REEP1, DMRT3, RTBDN, DNAJC22, EGR4, HS6ST3, DLGAP3, FAM163A, ELOVL2, ELAVL3, ONECUT3, MNX1, FAM162B, SHMT2, PTH1R, TRIM72, ATP1B2, SOX21, PCP4L1, CYP26A1, RSRC1, ZNF512B, HOXB2, RAX, HBM, WIF1, COL2A1, HAPLN2, CBX2, CYP24A1, CDKN2A, SLC8A2, GARIN5B, DUSP9, DLX6, RGS20, CA4, GPR88, EXOC6, CHRM4, FOXE1, DNAI3, ABCB5, SNAPC2, WNT10A, RTN4RL2, VENTX, BTNL9, ALX1, GATA2, NEFH, CHRND, KIFC2, ZNF536, TTLL8, HOXD1, PDE4A, MCOLN3, KLRG2, FSTL4, SRRM3, HMX2, GHSR, NR5A2, SLC4A11, FOXL2, FOXB2, NKX2-5, DKK2, PAX6, SOX7, THPO, TBX15, HOXC6, COL15A1, SYT15, FOXB1, C1QL4, GRIK5, TCF21, FOXG1, GRIN3B, OSR1, PAX2, CACNA1G, RASL10A, C14orf39, GPR158, NR1H2, OLIG2, MYRIP, LHX8, ADRB1, POLA1, RSPO3, SFRP1, HOXA13, CRTAC1, TROAP, GSX2, KCNJ4, CFAP65, SFTPC, OVOL2, NPR1, ALK, PALM3, OXTR, EIF2B5, OVOL1, ZNF511, ANKRD34B, ATF3, NKX2-6, PKMYT1, CCNA1, PYDC1, HS3ST3B1, IHH, ATP6V1C2, TBR1, WNT2B, GATA5, ARX, ARHGEF7, SATB2, TOX2, VSTM2B, TBXT, EVX2, PPP1R14C, FEZF2, HTR1B, STAC2, DDN, CPEB1
Column: srep37393-s5.xlsx-All-Unnamed_33
Caption: Supplementary Table 6

Genes (629): CHMP6, DLX4, LGI3, POU2F2, ATOH1, ZIC1, CELF4, PDE1C, ACHE, BTNL9, INS-IGF2, PAQR5, CPNE5, FIBCD1, UCP1, GALR2, NPM3, NRN1, EN1, PAX5, NKX3-2, ALK, FOXH1, EVX2, PDX1, F12, GSC, HBM, COMMD3, NKX1-2, TMEM63C, GREM1, LEMD1, NR5A1, GRIK5, CCNA1, PTH1R, PCGF1, STAC3, WNT3A, BTN1A1, PCDH17, ALDH1A3, NPTX1, DKK2, ADCYAP1, RTN4RL1, TBX2, GJA3, HOXA5, PWWP3A, CHRD, PRDM6, ABCB5, ERICH1, AMN, ISM2, ERG, OVOL2, CACNA1E, STAC2, EMX1, MMP25, CCNO, KANK3, DDN, VGF, LTBP4, SCAPER, ADRA1D, DMRT1, POM121L2, NOL3, COL25A1, PRMT8, TACR1, MSX2, ISM1, LRP2, ITPKA, CPLX1, LHX2, LRRC43, SOX14, SRP68, SALL1, HOXB9, RAPGEF4, SIX1, EVX1, NR2E1, BARX2, SCNN1G, HOXC6, FOXD3, RAX, RBP7, TRIM31, SNAPC2, DRC5, DLX2, CALCB, GRIN3B, VAT1L, TROAP, CDH22, ANK1, GARIN5B, TRHDE, SP9, CYP26B1, SYT7, HCN2, NKX2-2, FOXF1, HOXB13, POU3F3, GOSR2, PRDM12, CNIH3, GMDS, BMI1, DNER, NOC2L, NKD2, TRADD, HOXC8, DCHS2, ESAM, FGF8, GJB2, ATP6V1C2, ADRA2A, DLX3, ZNF536, ONECUT1, KIF26A, ISL2, NAE1, PLPP2, ALX1, KCNK3, ONECUT3, PTGDR, RET, PITPNM3, ELMOD1, DPYSL2, KCNA2, RHBDL3, GPR4, CRLF1, NPAS3, CDCP1, OTP, EGR2, MYL3, PRSS16, SFRP1, MSC, EBF3, VAX1, FOXA1, COCH, HRH3, FOXL1, HOXD11, PAX7, NR5A2, FAM120B, POLA1, KLHDC8A, ALKAL1, DLGAP3, MINAR1, HS6ST3, INHBB, ONECUT2, GFRA2, WNT10A, HNF4G, PDGFA, DBX1, GRIN2A, ADCY4, CACNG8, CA4, CFAP77, FEZF1, C14orf39, PITX2, NEUROD1, CBX2, MT1M, TACSTD2, SYNGR3, UFSP1, LHX5, INPPL1, TBX15, DOC2A, FGF11, NEFH, EXOC7, NGEF, LEF1, GPR88, LINGO1, SCN4B, FOXE1, IGF2, CDKN2A, SHOX2, HES4, HS3ST3B1, RASGRF1, PPP1R11, ZNF511, TFAP2C, ZNF512B, ADGRB1, NPPC, NMU, CA7, KIFC2, DLX1, FGF5, CHRM1, FIGLA, PSD, SHE, USH1G, ZAR1, ERBB4, ROR2, INSRR, CROCC, TBXT, ARID3C, GRIN1, SYT2, KCNK10, SOX21, MUC12, DLX5, CAV3, GALNT14, SOX9, WNT7B, GATA2, INA, TFAP2A, TBX20, LBX2, RASL10A, SLC30A3, FOXD2, ZDHHC22, LHX6, KREMEN2, ICAM5, HOXB6, PAX6, IGSF9B, FAM163A, MLXIPL, ADGRD2, BARX1, HOXA9, GBX1, NXPH4, POU4F1, HOXC9, MYH11, SATB2, NKX2-6, SYT6, CRYBA2, MEIS1, TBR1, TBX18, ALKAL2, MMP9, CYP24A1, TSPAN8, KIRREL2, SP5, MECOM, FLT4, HOXD3, INSM1, CNR1, SMUG1, FAM162B, LRRC10B, MYRIP, CRHR1, NR2F1, IL17REL, HOXB2, CYP27B1, B3GNT4, SIX2, HOXA11, CBX4, ZIC4, DUSP9, RCN1, TRIM72, ARID3A, VSTM2B, TMEM59L, CALCA, SCN5A, EN2, LRAT, HAPLN2, HS3ST1, RTN4RL2, HOXD13, RSPO3, SNTG2, SYPL2, KCNN1, KISS1R, KCNK12, PCP4L1, PYDC1, CNNM1, FOXI3, ELAVL3, DRGX, HOXB7, SHMT2, POU3F1, PLCB2, CLDN5, HOXA10, ALX4, KCTD8, SIX3, TMEM132E, RGS20, TCHH, NKX2-5, CYS1, NKX6-1, MEIS2, ICAM4, ANKRD34B, PAX2, TMEM151B, SIM1, GRID1, DRD4, GLB1L3, OVOL1, HOXD12, DDX31, TMEM200C, CRTAC1, GAD1, KCNJ4, FOXG1, NEFM, S1PR5, SFRP2, DMRT3, CASZ1, PSMG4, KDELR1, FOXQ1, GMPPA, ESR1, CYP26A1, BDNF, CDX2, HOXD1, RPL22, ZACN, PAPLN, SLC6A4, GABRA4, MAST1, SNCB, EFNA2, TLX1, OLIG3, ECE2, HOXC10, WNT16, HOXB8, GRIN2C, HOXC11, SAMD11, SFTPC, WNT11, C1QL4, SIM2, SLC4A11, IRX4, ALOX12B, SSTR2, GHSR, HOXA3, PPP1R1B, KCNG1, PAX3, SYT15, ESYT3, FIP1L1, TAL1, FOXB1, SOX17, CFAP61, WNT2B, TWIST1, CCKBR, SP8, DMRTA2, PKMYT1, EGFLAM, THPO, ARX, ULBP2, SLC9A2, NKAIN4, EGR4, WNT6, NDRG4, EFNA4-EFNA3, KL, KCNH3, DLL3, NR1H2, COL15A1, BUB3, CD70, MTA3, CYP26C1, LRP1, LRRC26, CNTFR, KCNH2, UNC5A, FSTL4, EMILIN2, DNAJC22, NEURL1, WNT10B, DNAI3, LRFN2, HTR1B, CYP7B1, FLI1, RGMA, NR2F2, HPSE2, PRDM13, PHOX2A, PAH, VPS25, HES3, VGLL2, BHLHE22, DLL4, FEZF2, CDH23, SLITRK5, PITX1, ZIC5, ALDH1A2, OSR2, DUOXA1, NOTO, DPYSL5, ATP1A3, DUOX2, NPR1, CPLX4, TNFRSF11A, OTX2, MNX1, PROK2, OPLAH, CDK5R2, ESPN, PTHLH, KLRG2, VSX1, GSX2, ADRB1, COL2A1, OSTM1, ZFHX4, HMX2, CBX8, OLIG2, TRIM67, CALY, TLX2, EFHD1, AP1S1, RAMP2, WNT3, DUSP4, GPR158, MYO3A, SLC9A3, PPP1R16A, OTX1, PAQR4, ALOX15, HOXB3, PRDM16, SOX2, TLX3, EPHA6, EPS8L1, POU3F2, IRF4, LMO1, REEP1, ATF3, GABRA6, TTLL8, GATA6, GATA5, TCF21, CACNB4, MLNR, DLX6, CNGA3, FOXL2, HOXC12, PPP2R2C, ICAM1, GDNF, SRRM3, RNF39, PPP1R14C, MEIS3, KLHL35, ASCL1, ATP1B2, WIF1, ELOVL2, EIF4E1B, OSR1, SCAMP5, PAX9, TBX4, ARHGEF7, FNDC1, BARHL2, HSF4, LHX8, GRM4, CACNA1G, FOXB2, SOX18, CPXM1, EIF2B5, GNAS, KCNK9, NKX2-4, GRIN2D, RTBDN, FOXC2, COMP, ESRP1, EBF1, SLC8A2, MCOLN3, GATA4, UTS2R, TBX3, B4GALNT1, FOXD1, ZFP64, HLX, C1QL1, HOXA13, ZIC2, NKX2-3, JPH4, C2CD4B, NMNAT2, PCDH8, SFRP5, ODAD3, VAX2, DPYSL4, CAMK2N2, PTH2, ARHGEF1, GABBR2, FGF19, CHRNB1, CFAP65, SLC1A2, RSRC1, TAFA2, HOXC5, GAS2L1, KCNK13, EXOC6, GBX2, CHRND, DHH, FOXF2, RNF220, TOX2, TUBB2B, CLIC6, FDXR, FLT1, PDE4C, PFN3, STK3, YIF1A, SHISA3, SIX6, STMN2, RPP25, SELENOV, PTGER3, CBLN1, CNPY1
Column: srep37393-s5.xlsx-All-Unnamed_34
Caption: Supplementary Table 6

Genes (13): TACR1, SHISA3, ARHGEF1, BDNF, RAB11FIP4, REEP1, GABRB2, INPPL1, HTR1B, OLIG1, GRIN3B, BAIAP3, BHLHE22
Column: srep37393-s5.xlsx-All-Unnamed_35
Caption: Supplementary Table 6

Paper: PMC5120258 (part 4 of 11)
